Source: Rummagene, which extracts columns of genes from supplementary tables. Genes are given as human symbols even where the study used another organism, and not in the table's order.

Genes (12): MDM2, E2F3, MYCL, NEDD9, CDK4, TERT, MYC, EGFR, ERBB2, AKT1, SOX2, PDGFRA
Column: BST-50-1911.nxml--Gene_name
Caption: now been shown to be present in large circular extrachromosomal DNA (ecDNA) (Figure 1, **Table 1**)  Commonly amplified oncogenes and frequency on ecDNAs in tumor samples [8]CDK4MDM2AKT1E2F3NEDD9EGFRMYCLPDGFRASOX2TERTMYCERBB2

Paper: PMC9788557
